Paper: PMC7557567
Gene lists read by software from the paper's tables and supplementary files (Rummagene). Names were converted to human gene symbols, whatever the organism studied; row order is not kept.

Column: IJB-6-4-286.nxml--Functions
Caption: **Table 1**  Valuation matrix - value weighting of the functions for redesigning a face shieldF1F2F3F4F5F6F7F8F9F10Calculated weighted valueGlobal importance factorGlobal weight
Genes (8): F8, F7, F9, F5, F2, F3, F10, ATP5PF
